Paper: PMC12073821
Source: Rummagene, which extracts columns of genes from supplementary tables. Genes are given as human symbols even where the study used another organism, and not in the table's order.

Column: materials-18-02156.nxml-Table_1-Sample
Genes (5): C12orf57 C2 C5 C7 PLAC8
